Source: Rummagene, which extracts columns of genes from supplementary tables. Genes are given as human symbols even where the study used another organism, and not in the table's order.

Genes (1194): BCL2L1 TSEN34 PHF10 MSTO1 MIMS1 EIF2AK2 TNC ELF2 ARF3 ZKSCAN8 DNAJA1 WDR37 SLC39A11 UBE2B E2F4 NPIPB9 CELF1 CMPK1 KLHL21 NUCB1 SPTAN1 GADD45A PITHD1 DVL3 UBE2I CDV3 SNX1 SF1 RAB11FIP1 SMAD2 ABCB9 NNT NAA25 RPS6 NUP58 HDHD5 MMADHC AP1G1 TMCO1 NEMP1 LEPROT ZXDC PHF5A TENT2 ZNF385A UQCRH HNRNPU TARDBP SYF2 MESD DEK FTO CCND1 ATF2 U2AF1 ATP6V1C1 CALM2 BCAP29 TFAP2A ANXA5 NBEAL1 SKA2 PRSS23 AEBP2 UBE2H TUBA1B MORF4L2 VHL SHLD2 TMEM219 BFAR MT1E NUP214 TPD52L2 ZFR TMEM245 GPCPD1 LAMP2 HLA-F UBQLN1 METRN ATXN1 CEP20 TPT1 AGFG1 DOT1L ARL5A BUB3 AGPAT3 PCGF6 PBRM1 KLHL8 QSOX1 TTC3 DCBLD1 PHF11 NPIPB4 DRC8 SPCS3 RSPRY1 UBE2D3 RPL7L1 RPS24 ANKRD42 H2AC6 TMEM120B FOXN2 S100A10 COX7A2L SRRM2 MED8 PRKAA1 GOPC FOSL1 RAD1 NPC1 HSP90B1 GLUL UBE2E1 SAR1A ELK4 ACBD3 NPDC1 SMARCC1 TPGS2 UBE2Z RPH3AL NSUN2 PHYKPL OTUD5 HNRNPA1L2 MTMR12 DDA1 MRPL35 SFN HYOU1 SYNPO MAP3K1 CHD2 OSBPL9 SHQ1 PAK1 IDI1 MBD6 RPL41 RPP14 CROCC TRABD2A PTPRA SLC17A9 HNRNPAB CDK6 CDON RALB TLK2 H6PD DTL HSPB1 ADAMTS6 COMMD5 PRPF38B SUGT1 MFAP3 DLC1 CDC7 BCLAF1 GLCCI1 VPS13D NSD2 PROSER2 GABPA ZFAND6 C5orf34 AP1AR DHCR7 H1-2 CCDC9 CHKA PFDN6 TFAM EPB41L2 SLC7A1 ASNS SDCBP EFHD2 PHF13 SLC38A1 TBCA HNRNPDL DHX9 SMIM13 WEE1 HSP90AA1 VPS37A STX12 CCL28 TMEM14B S100A4 KMT5B DDX17 ID1 RNF141 UCHL5 ACADM FAM8A1 NPLOC4 BDH1 ELOVL5 TTC19 NDRG1 DOCK9 PLOD2 ZNF644 ZNF24 SKP1 RPL13 SERF1B CCNB1IP1 ZBTB40 APLP2 NAP1L4 CNOT1 SPG21 EMB HDAC9 CCDC17 FKBP5 PLXNC1 APCDD1L ERP29 PPP4R3A USP36 BAX OSBPL3 RAB1A UBXN7 SMARCD1 NUP153 GABBR1 TMX3 RAPGEF6 RAB3GAP1 ABI1 SH3PXD2A WTAP NPIPB12 HLA-E FAAP20 RAP1GDS1 GGCX NUP62 BTN2A2 CCRL2 AACS GINS1 RAB5C ALDH5A1 IL6ST STK4 ACTG1 PNN PDP1 TMEM41B CCT5 LAMC1 ZNF136 MAPKAPK5 IL1RAP COX7A2 PITPNM2 NR1D2 SHMT2 YWHAB PRRC2A CARMIL1 H2AZ2 RPL13A DDX3X SNX32 IFNAR2 SLC39A9 RREB1 NAP1L1 HAUS6 ANGPTL4 RPS4X KBTBD2 CRY1 EDEM3 ANKRD28 MRM2 SURF4 TASOR ZNF473 SCNN1A HMGB2 CCDC88A SMIM7 CPSF6 LSM6 INTS4 COPZ1 SELENOF SON KIAA0232 CUL4A THRAP3 SELENON VAPB CTDSPL2 LRRC8D UBASH3B NOP56 HNRNPH1 GSN LDHA EIF4G2 PDK1 CDC42 CLEC16A CTBP1 GBA1 FOXK2 CRTAP NUP98 NT5DC3 ZBTB1 LRRFIP2 KMT5A FUS DONSON RAD21 CLINT1 ENOPH1 RIPOR2 EGFR SEC23B DAP GFPT2 NUSAP1 NME6 PHF20 CENPL S1PR1 BCAS4 CPSF4 CCDC47 RPL31 TUBB6 MAGEA6 LRRC8C CORO1C B4GALT2 SRI EPB41 E2F3 LAMB3 PPP1R8 UBC IL17RD RLF C6orf89 SHCBP1 EEF1D ITGA6 KIDINS220 MRPL30 PHACTR2 MATR3 IL7R F3 TMEM183A SUMO2 CYB561D2 ATG12 RBM24 MFN2 AKT1 HMGA1 EIF4A1 OGA FEN1 PNISR ZNF184 DNMBP RPL11 RPS12 CEP170 BRAP BRD4 RAP1B BRD2 CTNNB1 PCNP ANAPC7 CXCL3 HNRNPA3 RIOK3 PDE4A SAMD13 PLIN2 NPEPPS CARD6 ZNF512 ADAM8 CD44 RPS15A DYNC1I2 ARHGAP29 SWAP70 DDX42 WDR36 MOCS2 CHCHD7 LSS PDCD5 PRRC2C PPP1R12A MECR ATP5MC3 TMEM230 TM9SF3 TXNRD1 NPIPB5 DESI2 UBE2N PRKACB OAZ2 SGK1 PCMT1 NADK2 PGK1 SCRN2 TMSB4X CHFR VPS26A WNK1 ATP13A3 FRMD6 NFE2L3 RPL15 HNRNPF SMPD4 PIK3R1 MDM2 IARS1 NUMA1 RPS21 PRPF40B MRPS16 KDM5A SMARCE1 PTPRJ ZDHHC7 RPL37 SS18 PAICS SLC20A1 PPP1R10 METTL21A CCDC91 GSPT1 PDP2 STK40 ANP32E RPL10A SESN2 RPS14 GRB10 RPL38 VTA1 ITGA2 WDR74 YWHAE DNAJC5 COMMD2 MTF2 NCBP2 CCDC9B FOXO3 CAP1 RBFOX2 CCN1 ANKRD17 ORMDL1 PTPRM MPP1 TRA2A MIER1 TMEM126B ATP6AP1 AZI2 NCAPD3 POM121 PTP4A2 TSPAN4 RPL24 PMAIP1 CASK PDE4D PDS5B TOR3A ZCCHC10 OTULIN RFC1 GTPBP3 OTULINL LSM12 SEPTIN2 PRC1 UBXN2B RUNX1 GAPDH ABCD3 FBXW2 SEC62 KPNA1 ENSA RPS10 CKAP5 GNB1 PSMD11 UBIAD1 LYPLAL1 GOLT1B CDC27 TGOLN2 DDIAS HIP1R CDC25B LRSAM1 PPP6C RPS3 CXCL2 C11orf58 HNRNPC CD55 KLC1 VMP1 RPS11 ACTR1A FAM120B RCAN1 DDX5 LIPA PTTG1 PDE10A SEC24C CDCA7 RPLP0 ATP2B4 ATP5MG GATC EIF1 PRELID3B TMED10 PABPC1L MCUR1 ABL2 BTF3 PFAS NR3C1 ADAM10 ISG15 CIZ1 UBE4B YWHAZ KPNA6 RECQL MBP TSN RPL22 PUM1 YBX1 AHNAK BUD23 VAMP2 PRUNE1 ATG4C COPS2 RALGAPB ALPK1 BBX RAB21 PPP1R18 MAPKAP1 CLIC1 RBM12 TMED4 RPS6KC1 UBA52 ARHGAP5 AMBRA1 YWHAQ MACF1 MAP4 TRIO CTTN PSMF1 HNRNPD MCFD2 PAPOLA TROAP EXTL2 PCMTD2 RNF4 GNAQ RND3 MPRIP LITAF DNAJB12 TMEM123 KIF13A ANXA4 OXCT1 APH1A FAM91A1 POLR1A LAMTOR5 SEC31A PIP5K1A SLC35B3 TYW3 MIB2 TBC1D4 ATP6V1D SH3GLB1 CAV2 MLEC STRAP AZIN1 EXOC5 ALG3 LRRFIP1 NPM1 KCNQ3 REEP5 FBXO34 FERRY3 LIMA1 ZC3H12A IVD ELOVL7 UBA6 SMNDC1 NSUN5 NPIPB13 GCNT2 ARRB1 MPZL1 SRPRA EIF4G1 ELK3 FAM133B SIRT1 UQCRB EIF5 MRS2 SPAG9 BIRC2 RPL10 TGFBI RPS18 MMP14 HNRNPA2B1 CLIC4 ERO1A KPNB1 TOR1AIP2 SH2B3 TAS1R3 ARHGAP21 EIF4E AKAP13 RBM5 ESM1 ST3GAL6 LTAP1 GABRE BCL2L2 CD59 CEBPZOS NR4A1 PTEN PFKFB4 MAP3K7 CNOT6L PCBP2 PPM1A RUMY1 TAF6 RPLP1 MAD1L1 NRP1 MTO1 SFPQ BHLHE40 CNOT6 SRRT TRIM2 ODC1 SERINC3 LAMC2 PDXDC1 LENG8 ARHGEF28 ADH5 HYCC1 RIMOC1 PSME3 POLE3 BLOC1S6 APBB1 TMPO HLA-A SRSF1 DFFB ZBTB11 HIPK3 FNDC3B ZFAND5 DCAF7 FBXO9 GLS PICALM PAFAH1B1 PPM1B ITGA7 RPAP2 RNF11 PDCD6 PRDX1 LMNA DHX15 NIN TPM4 SCARB2 ANKRD11 TMED7 NSMCE4A SNW1 IREB2 SLC19A2 COPS8 ZMYM4 TRIM5 DSP ATP8B3 RPL8 KCTD10 ARID1A DDX60L SLC39A7 ANKH CDKN1C SREK1IP1 HLA-B SF3B3 CACHD1 GPI MRRF MBNL1 SACM1L SYNCRIP TRAPPC4 AGBL5 MKKS MRNIP ARMCX3 STAMBP LSM5 DEDD TRIM27 SAMD4B NKIRAS2 BAG4 HIF1AN ATAD2 USP10 EDN1 ANTXR2 ATF4 TMEM165 NDUFS5 PIGK LRP11 RNF6 SNRPB DUT ZC3H13 TSC22D1 SLC38A9 RPS2 NEU1 CALML4 NFX1 THADA DDX39B MTCH1 RACGAP1 RPS8 CALM1 PHF8 FNTA U2SURP ATP2A2 LTO1 HMGA2 SATB2 TRIM14 RABGAP1L CNBP MADD CYRIB RCAN3 RNF24 COMMD4 TMEM267 UGGT1 PRXL2A HBS1L FIRRM KCTD3 USP1 DSTN ZBTB44 MBIP NIPA1 GMEB1 JDP2 PPP2R5C NOLC1 ACOT13 TNIP1 PON2 MTMR11 AFF4 GRPEL2 ITGB3 KAT6A NDUFS6 IER3 CCDC30 PARD3 UBE2T TCF12 ETV5 MCRS1 CHORDC1 FLNC PDLIM5 SQSTM1 LSM8 UBXN1 SLC30A5 GDNF DBF4B CAMTA1 SPRED2 SREK1 RPL14 MCM4 SRSF2 NAMPT SRSF4 ABCC3 MEF2A RBM14 RPL32 MCL1 FADS2 S100PBP C1orf122 CD46 CCNB1 MRPL19 FGFR1 KRT8 EEF1E1 ARRB2 KCTD20 GALNT10 DCAF10 NLN FLNA CENPK RBM39 SECISBP2 MRFAP1 TOMM20 RNF146 FNDC3A ASCC3 EIF4B TMEM167B CBX3 N4BP2L2 NONO GRAMD1A NOTCH2 SGO2 NDUFA10 AKR1B1 HMGCR PTPRG ZNF550 ANXA11 SMG7 SEPTIN8 EHBP1L1 MYEOV SLC27A1 CDK2 TMEM69 SUB1 SCAF11 TCF19 PLEC GNPTAB RPL6 THBS1 XRCC6 DCAF16 PIN4 CAB39 LTBP3 CMTM7 DR1 ZNF268 JUP JADE2 CAGE1 PDCD2 POLR2J2 MAEA NCKIPSD SERP1 TOP1 HPCAL1 PALM2AKAP2 CRYZ IGF2BP3 LAMTOR3 RPS9 TUBB LRPAP1 CD47 TXNDC5 PPIA ARPP19 FAT1 RPS26 SNRPC PCCB EIF2S1 ENY2 PLK2 NT5E FAM234A CD274 PRRT2 RPRD1A MARK3 SLC16A3 SRSF3 FLNB FTH1 PABPC1 DELE1 POP5 TTI1 DUSP1 OPA1 TSPAN14 FNBP1L PPP6R3 DUSP10 TMEM248 SMARCA2 RAB3GAP2 MUC5B POLL METAP2 FXR1 RAI14 USP14 CNST VIM MACROH2A1 RPS3A TDG P4HTM PML SEC14L1 ELAVL1 MAT2A TPRG1L PYGL RBBP4 HSPA9 ACSL3 BCL2L11 DNAJC21 CALR TEAD1 SZRD1 ASB1 HNRNPH3 STAT6 UMAD1 STIL PTRH1 PTPRF RCC1 AKT3 SLC38A2 MTDH SKP2 RSRC1 PKM RACK1 BRF1 LRRC8A TOX4 ORAI3 UPP1 NFKBIZ LNPEP NEDD8 RCOR1 GOSR1 UBE2A DIAPH1 ATP6V0A2 POGK COPS6 ANAPC13 BOD1L1 ZNF326 HMG20B CFL1 RSRC2 CEP350 C5orf24 TMEM127 C5orf22 INSIG1 HNRNPR BCCIP KDM1B HLA-C BCAR3 DLST TBC1D23 AKIRIN1 KPNA4 RHOA CDK19 SH3D19 FBXW11 SRP68 UBAP2 NOP14 LYRM4 SERTAD2 RAB7A BAG1 BLCAP CNOT12 PPP2R2A CBFB SACS NEDD8-MDP1 ORC6 CTSC FHL2 PSME3IP1 SEC61A1 ATP5IF1 ARPC1A SSR1 TVP23B SNX5 SETD5 HIF1A AFAP1 CBX5 KCTD5 CTNNA1 ZC3HAV1 AFDN EZR OGT RAN FBXW7 UQCC1 RPL7A ERRFI1 ST6GAL1 SMIM15 PAFAH1B2 PTK2 IPO5 SET TOLLIP RAB5A UBE2D2 SNRNP48 RAB8B HELZ CHST11 ZNF616 HECTD1 DNAI4 SLC9A8 EEF1A1 TYW1 DGKZ RER1 SAT1 WASF1 HNRNPA1 BTF3L4 STX6 SLF2 POLR1D CENPH AMD1 NSUN4 NECTIN2 AAMDC DNAJB6 TMEM33 MIX23 ANXA2 SLC71A1 USP13 C6orf62 EPHB2 BACH1 PSMD2 CPEB2 RRM2 QKI UBE2E3 SH3KBP1 HSPA14 MELTF SLC39A10 PHACTR4 KIF2A CHEK1 ATP6V0E1 YY1AP1 IL17RC BCAT1 TMEM167A LPCAT1 STAG2 AFF1 SLC25A3 LSM14A C1orf35 TTC14 CRCP DCBLD2 MCTP1 MKLN1 SH3BGRL3 DNM1L TADA2B THUMPD1 TAX1BP1 RPL4 ARHGDIA INPP4A PPHLN1 RIGI GIT2 SRPK1 ATP11B TMT1A RPL35A SCP2 RBM3 CDH12 HMGB1 RAD23B PSMD12 SRSF7 PHB2 DPY19L4 ANKRD33B CNIH4
Column: 41419_2023_6342_MOESM8_ESM.xlsx-Supplementary_Table_4-Unnamed_1
Caption: by CLIP-seq (Crosslinking and Immunoprecipitation followed by deep sequencing) in cancer cells (Supplementary Table **4**)  Supplementary Table 4

Genes (1186): CLINT1 DNMBP RCAN1 MELTF PPP1R10 MIX23 IL1RAP KDM1B TMCO1 BUB3 GAPDH RPL35A PDCD6 CTTN UMAD1 ANKRD28 CYRIB HMGB1 FAM91A1 HELZ RPP14 HNRNPR BAG4 CCDC9B DNAJB12 SPRED2 RPS6 FNTA UBXN1 VPS13D PHF8 MOCS2 ERP29 NPM1 CHFR TADA2B UQCC1 PRPF38B RPL13 SUB1 LRPAP1 BACH1 SEC24C CDC7 GLUL CDC42 RPS4X NADK2 UBASH3B CALM1 PDCD5 CEP20 GNB1 STX6 LRRC8C TMEM248 P4HTM RAI14 PCMT1 MCRS1 FNDC3B RPL6 RPS18 SUMO2 EIF1 RUMY1 MEF2A RCOR1 TTC19 BRF1 MED8 FAM234A FBXO34 ATP13A3 HSPB1 SNRPC DNAI4 TRIM5 IGF2BP3 PRUNE1 CCDC9 APBB1 CNOT1 VTA1 DPY19L4 CCNB1 HIPK3 BCL2L11 TPGS2 HSPA14 CYB561D2 FNBP1L ENSA OSBPL9 NR1D2 GLS RPS2 UBE2T PHF5A SLC71A1 COMMD2 PHACTR4 NOP14 HLA-E MAP4 CEP350 SQSTM1 FGFR1 RPL22 NCBP2 HNRNPF CHCHD7 HBS1L NPEPPS DHX9 MBNL1 TM9SF3 PCMTD2 RPS3A GDNF ZC3H12A DNAJC21 MRPL30 TMEM167A DDA1 ABL2 UBQLN1 HNRNPA2B1 E2F3 NUCB1 PON2 KIDINS220 RBFOX2 GGCX FBXO9 ISG15 PSMD12 PTEN COX7A2L IL7R TMEM120B STAT6 MAPKAP1 ANXA2 DLC1 CARMIL1 DSTN IVD RPL31 BLCAP ORMDL1 TMX3 PLK2 EEF1A1 RAB11FIP1 SLC39A11 AAMDC NIN LIPA PTRH1 PRRT2 DELE1 GOPC NEDD8 PRKACB BAX SCRN2 YY1AP1 LAMP2 RPL7A ELF2 UBE2D2 RPLP1 KLHL21 HSP90B1 NME6 SMARCA2 INTS4 ETV5 TNIP1 FKBP5 LSM14A HLA-F OSBPL3 DEK HPCAL1 IARS1 DCAF7 RAPGEF6 KCTD3 TOLLIP UQCRH RUNX1 PPP1R12A PNN ATP8B3 RHOA WNK1 NDUFS6 DHX15 FEN1 BCAP29 MRFAP1 ATG4C PLXNC1 CHKA DIAPH1 HLA-B H1-2 SLC30A5 CLIC1 MRNIP RPS15A PRDX1 HSPA9 FOXK2 ZFR SHCBP1 RBBP4 ARPP19 CCDC91 LRRFIP2 ATG12 TMEM167B CCT5 DAP ELAVL1 PFAS TMEM165 MPRIP AGBL5 BUD23 CHST11 MTDH UBE2A PSMD2 LENG8 POLR1D RPL37 ATF4 YBX1 UBA6 CUL4A MIER1 RPS10 SMG7 JUP TSPAN4 AKAP13 HMGB2 CRTAP TMEM14B RNF6 RND3 AGPAT3 RPL7L1 PSME3IP1 CDKN1C YWHAE LSM6 ANAPC13 DDX60L PTPRM EIF2AK2 RNF141 GADD45A LRRC8A PCCB PDS5B TBC1D4 S1PR1 TRIM2 RPS11 SCARB2 SERP1 MRM2 PHF20 CCN1 CDV3 NR3C1 MAT2A PPIA KPNA1 GRAMD1A ZNF268 ALG3 FUS PHB2 ALDH5A1 BDH1 TBC1D23 SACM1L EEF1E1 RLF KPNB1 FHL2 NEMP1 RNF11 CD274 MCL1 NAP1L1 TMED7 ATP11B ARHGAP5 NAP1L4 HMGA2 LRSAM1 IL17RD CCND1 ANKRD33B TUBB6 POGK TMEM267 UBE2H TOR1AIP2 HECTD1 ANXA11 ARID1A TSC22D1 COX7A2 TRIM14 VPS26A RPS26 NPIPB4 TOMM20 CAMTA1 CMPK1 TBCA RAB8B STIL USP1 RPL41 CEP170 KCTD10 TOR3A LDHA MKLN1 AKT3 IL6ST RIPOR2 HIF1AN MDM2 TRIO ARHGAP29 NSMCE4A TDG ANP32E PROSER2 XRCC6 ZBTB11 TMEM123 OPA1 IDI1 ARHGDIA VHL SPAG9 KMT5B CD55 ZC3H13 RIGI S100A4 DTL ZNF136 POP5 BCAT1 BOD1L1 UBAP2 CNST FAM120B PABPC1L PLIN2 NLN C1orf122 TFAM SERF1B CPSF4 CRCP CLIC4 CNOT12 COMMD5 BIRC2 AFF4 HNRNPD CCL28 SH3PXD2A TAX1BP1 PDP1 SWAP70 TMEM127 RAB5A RPL24 NIPA1 LEPROT UBC ST6GAL1 RAP1GDS1 ARMCX3 LTBP3 NAMPT ZFAND5 ITGB3 MLEC GALNT10 FBXW2 GSPT1 FAAP20 BRD4 TARDBP CENPL CDK2 SRRM2 BCL2L1 PCNP USP13 UBA52 PTPRA PSMF1 POLR1A SECISBP2 BHLHE40 EIF4G1 SNX5 SH3D19 YWHAQ SRP68 FLNA SELENON GOLT1B RPL10A GPCPD1 RPL8 NT5E SEC23B ABCB9 SAR1A MECR SYNCRIP RECQL PICALM AZIN1 RBM5 FTO ZNF385A SLC35B3 PFKFB4 C5orf34 RAB7A RPH3AL CBFB ATF2 SLC16A3 BRD2 PPP2R2A NEDD8-MDP1 CDCA7 PRKAA1 NCAPD3 CARD6 CKAP5 FOSL1 CNOT6 ZNF473 GOSR1 TPT1 NRP1 PHF10 ENOPH1 SATB2 PRPF40B PCBP2 TGFBI SLC17A9 ASB1 CCRL2 TMSB4X SMARCD1 RPL15 ANGPTL4 PTPRG RER1 CPSF6 DDX3X RPS3 HNRNPH3 EIF5 NPC1 SKP1 SEPTIN8 GABBR1 MAGEA6 CROCC CBX5 PPP6C RALB RPL14 NUP98 SHLD2 PPP2R5C NFE2L3 DOT1L DLST AACS SNRNP48 UBE2E3 CENPH UCHL5 ODC1 TNC TMED10 SAT1 NOTCH2 CASK SERINC3 TFAP2A STRAP RSRC2 CAV2 DNM1L RNF4 MRPS16 GNAQ PIP5K1A BCLAF1 NUP62 ACTG1 FNDC3A ZFAND6 TPM4 NSUN2 THRAP3 ELK3 MBIP ATP6V1C1 HDAC9 CORO1C POLR2J3 KCNQ3 N4BP2L2 SPTAN1 ZNF550 RAB5C PTK2 PDE4A THUMPD1 QSOX1 HDHD5 TMEM219 APLP2 NPDC1 EFHD2 MAP3K7 UBIAD1 NT5DC3 ARRB1 PRSS23 NOP56 NR4A1 OXCT1 ANKH MMP14 RAD23B MTMR11 BTN2A2 SFPQ ARF3 SFN ANTXR2 B4GALT2 PRC1 DFFB RPL11 ERRFI1 APH1A LAMTOR3 PHF13 TTI1 SMIM15 NCKIPSD NBEAL1 EXOC5 RPL38 ATP5IF1 LMNA TROAP NUSAP1 TMEM230 ITGA2 HMG20B GABRE TMEM41B RAB1A NPLOC4 MORF4L2 SLC39A10 IFNAR2 QKI DNAJB6 HSP90AA1 NSUN5 BCAR3 ANXA5 CD44 TRA2A CDC25B MKKS SAMD13 HMGA1 VAPB THADA HNRNPA1L2 ANAPC7 RBM3 PPP4R3A CCDC47 RCAN3 ELK4 CXCL2 TAS1R3 NUMA1 PDLIM5 MARK3 SYNPO RPS21 ASNS PTPRF PRELID3B SLC39A9 GABPA USP10 U2AF1 BCCIP NDRG1 LRRC8D JDP2 NKIRAS2 RPS14 MRRF RNF146 GCNT2 KIAA0232 EZR ADAM8 CHD2 TPD52L2 IREB2 EGFR SNRPB ADAMTS6 PPP6R3 DUT MAPKAPK5 CFL1 KAT6A ERO1A PTPRJ JADE2 NEU1 SH3GLB1 FOXN2 EPB41 NNT NSUN4 OTULIN DRC8 RPRD1A PTP4A2 SREK1IP1 OAZ2 EPHB2 TENT2 ZNF644 ADAM10 WDR36 IL17RC TAF6 LSM8 EIF2S1 SKP2 GLCCI1 ARHGAP21 COPS6 CCDC30 SF3B3 PYGL GMEB1 NFX1 PLOD2 DDX17 RPL4 CALR NDUFS5 DCBLD2 CRYZ VIM CELF1 ITGA7 RIOK3 CENPK PITHD1 BRAP GSN MIB2 CIZ1 SMPD4 FBXW7 CMTM7 TEAD1 NOLC1 DNAJC5 STK40 RPL13A NUP214 SELENOF RNF24 CCDC17 VMP1 POM121 ACTR1A SEC14L1 MSTO1 YWHAB EDEM3 AFAP1 ARL5A SGK1 DCAF10 TTC14 TUBA1B ZBTB40 PAFAH1B1 OTULINL ACOT13 RAN FXR1 UBE2B HNRNPDL NUP58 ATXN1 AP1AR GATC RPS12 RABGAP1L DCBLD1 TYW1 RPS6KC1 DUSP10 SNW1 SPCS3 PDCD2 EDN1 TMEM69 LPCAT1 ZCCHC10 LRP11 BAG1 MACF1 KCTD5 SNX32 HNRNPC AFF1 KDM5A RBM24 UBXN2B PHYKPL SAMD4B SEC61A1 ACBD3 LAMTOR5 ACADM AEBP2 PRRC2A KRT8 PABPC1 PDXDC1 CCDC88A AFDN RBM12 LITAF C6orf62 ORC6 MCUR1 RACGAP1 RFC1 PPHLN1 MMADHC STAMBP CTSC AGFG1 PKM ATAD2 MTMR12 FAT1 CAGE1 PCGF6 TOP1 STAG2 UQCRB DDX39B COPS8 ATP6V0A2 LAMC1 SLC19A2 TYW3 OTUD5 AKIRIN1 PPP1R8 DESI2 STX12 KBTBD2 HNRNPU WTAP ALPK1 PARD3 METRN PAK1 PRRC2C SIRT1 RPAP2 RAB3GAP1 PAFAH1B2 ATP2B4 CTBP1 CTNNB1 HLA-C SNX1 RAD21 CD59 DDX5 EHBP1L1 TMEM33 USP36 RSRC1 MRPL35 SMIM7 INSIG1 SEC31A SURF4 SH3BGRL3 ENY2 ZNF512 STK4 SRSF3 ZMYM4 TRABD2A ABI1 KMT5A PAPOLA PDK1 HIF1A HNRNPAB CDON ACSL3 SEC62 ZNF616 NFKBIZ VAMP2 NSD2 ZBTB44 UBE2D3 CD46 DVL3 AKT1 PPM1B SLC38A1 ARRB2 OGT NPIPB5 RAP1B RRM2 CAB39 METTL21A MT1E SRPK1 FTH1 PFDN6 SS18 BCAS4 CALM2 PIGK MUC5B ANKRD42 TOX4 YWHAZ MCFD2 SKA2 COPZ1 PGK1 PRXL2A SH3KBP1 BLOC1S6 PDP2 MPP1 UBE2E1 TSPAN14 SACS CACHD1 ZKSCAN8 GFPT2 PIK3R1 ANKRD17 METAP2 CDH12 SMNDC1 CTNNA1 RREB1 SRSF2 ZNF24 LRRFIP1 SLC7A1 SZRD1 GINS1 FOXO3 LAMC2 TTC3 TMEM183A SMIM13 CDK19 CDC27 EMB SRPRA SH2B3 DCAF16 ATP6AP1 MAP3K1 LSS KPNA4 DDX42 PITPNM2 H6PD FADS2 UBE2I KIF2A ATP5MC3 RPL10 SRSF1 PMAIP1 AKR1B1 TPRG1L CTDSPL2 GTPBP3 GNPTAB SDCBP LNPEP FLNC PALM2AKAP2 BTF3L4 BBX ORAI3 AP1G1 RACK1 DYNC1I2 VPS37A UBE2Z CHORDC1 TSEN34 SON SLC25A3 DEDD RAD1 PLEC TMED4 PBRM1 INPP4A TMEM245 TXNDC5 ANXA4 ADH5 SHMT2 UPP1 ZDHHC7 LSM12 DNAJA1 SMARCE1 KIF13A ELOVL5 SESN2 SRRT AZI2 PHACTR2 SRSF7 SLC20A1 ATP6V1D TRAPPC4 DSP ZC3HAV1 SCAF11 PHF11 SLC38A2 IPO5 TCF12 MTCH1 ATP2A2 DGKZ CALML4 PUM1 E2F4 SRSF4 TMT1A NONO TASOR SF1 ARHGEF28 ATP6V0E1 MYEOV H2AC6 C1orf35 LSM5 POLL POLE3 HIP1R MRPL19 MCM4 GRPEL2 RSPRY1 PIN4 SET CNIH4 COPS2 TMEM126B APCDD1L RAB3GAP2 TMPO MESD THBS1 DOCK9 KPNA6 GPI S100A10 NDUFA10 AHNAK ATP5MG NOMO2 H2AZ2 HLA-A SPG21 SLC39A7 WDR37 UBXN7 TXNRD1 MAD1L1 SCNN1A AMBRA1 SMARCC1 NPIPB3 NECTIN2 ZXDC HMGCR TCF19 LAMB3 SRI CCNB1IP1 HNRNPA3 EIF4E RBM39 CXCL3 ZNF184 LYPLAL1 PML RPL32 FLNB MPZL1 HAUS6 BTF3 U2SURP PNISR EIF4B DBF4B GBA1 SMAD2 GRB10 SETD5 LYRM4 CHEK1 MFAP3 RAB21 SLF2 SYF2 POLR2J2 UBE2N PPP1R18 MBP SLC27A1 S100PBP MBD6 MTO1 MACROH2A1 RBM14 DONSON IER3 FRMD6 RPS24 UGGT1 TUBB PDE10A SGO2 SUGT1 KCTD20 CNOT6L MTF2 SLC9A8 RPS8 FBXW11 SREK1 RCC1 DHCR7 WEE1 PSME3 PPM1A ASCC3 MATR3 DUSP1 CPEB2 ZNF326 NUP153 TRIM27 HNRNPA1 LIMA1 MIMS1 SERTAD2 WASF1 TSN CNBP EXTL2 MFN2 COMMD4 RPS9 KLHL8 CDK6 EIF4G2 GIT2 PDE4D MAEA PSMD11 ESM1 DR1 BFAR SSR1 HYOU1 HNRNPH1 SCP2 EPB41L2 PTTG1 REEP5 FAM133B ITGA6 CD47 MADD ABCC3 BCL2L2 EEF1D ELOVL7 CRY1 ZBTB1 TLK2 ST3GAL6 WDR74 F3 AMD1 OGA HYCC1 FAM8A1 KLC1 ABCD3 CBX3 MRS2 CAP1 TVP23B USP14 CLEC16A RALGAPB SEPTIN2 SLC38A9 UBE4B LTO1 EIF4A1 DDIAS TGOLN2 CEBPZOS NPIPB9 PAICS NAA25 SHQ1 ARPC1A RPLP0 ANKRD11 MCTP1
Column: 41419_2023_6342_MOESM8_ESM.xlsx-Supplementary_Table_4-Unnamed_2
Caption: by CLIP-seq (Crosslinking and Immunoprecipitation followed by deep sequencing) in cancer cells (Supplementary Table **4**)  Supplementary Table 4

Genes (8): DIABLO RBM3 BAX CCNL2 AMBRA1 SEC24C MAP3K7 ASNS
Column: 41419_2023_6342_MOESM7_ESM.xlsx-Supplementary_table_3-Supplementary_Table_3_List_of_primers_used_in_experimental_validations
Caption: evaluate the effect of apigenin on TNBC transcriptomes, RNA-seq was performed using mRNA from MDA-MB-2**3**  Supplementary Table 3

Genes (1346): IFI16 FASTK RECK KPNB1 EIF4B DGCR8 RPS4X NRP1 NET1 CKAP5 THOC2 SHMT2 LPAR2 HMGB1 PSMA1 SQSTM1 IFNAR2 CNPY2 STPG1 PSMA6 IVNS1ABP TNFRSF11A PRDM5 USP14 MLX ACIN1 KLF5 LRPAP1 PLEC MAGOH UBE2G2 NNT NRN1 STRADA ADAM10 BCL2L2 ATF3 TMBIM4 VAPB COPZ1 PDP1 PSMD3 OGG1 TCIRG1 ELOB CTBP1 MDM2 STIL SCN5A USP10 VTI1B PSMD12 COL1A1 INPP5B BRD2 RETSAT RNF4 MAD2L1 SELENOH HDAC3 ARRB2 SLC4A2 NCOR2 MYRF DPP7 DNM1 RPS6 MAX MECP2 PLK1 RIGI PTPRA GLIPR1 GLI3 CDK6 NEDD8-MDP1 RPL9 FPGS PBX1 SDCBP STING1 ELF3 BTG3 ARFIP2 EXO1 LAMP1 CD151 CHFR CTSA EMC3 ANTXR2 CUX1 ATP2A2 CCNL2 LRP1 CFLAR CXCL3 PMS2 ADAMTS16 GRK6 CYBA RHOC SIRT7 AMH FBXW7 DESI2 BUD23 PRDX1 EIF2B5 POLR1D S100A4 F3 MARCHF5 DPP8 NCKAP1 TXNRD1 IRF7 CD55 TUBB6 MLXIP NRF1 NSD2 MAP3K14 RPS12 NFIB HERPUD1 PIP5KL1 NUDCD3 RBM5 HMOX2 RABL6 KIF22 PKMYT1 SH3KBP1 MEF2A WDR48 CTNNB1 NR4A2 MECOM NUMB PDLIM7 GSDMD JDP2 EIF4G2 CRIP2 BAP1 ERCC2 SDF4 AKT3 WDR73 ZNF274 RAD51C ZNF268 PPP1R13B POLR1C PPP6R3 IGF1R PRKAB1 BRF1 RPL13A YWHAE APPL2 ATF7 DNAJC5 MARCHF8 IKBKB TOMM20 ETV5 ANXA5 BBC3 AKT1S1 CBFB MSRB3 METAP2 NHERF1 RPS3 FLII CUL4A PPARD NOX5 RND3 GLRX VMP1 CALR CDC42 APBB1 SLC35C1 UBE2V1 FUS MERTK AGAP3 PPIA FAAP20 XPNPEP1 COMMD4 PDE4B PPP3CA BAG6 SOD2 SHLD2 HNRNPU ANP32A FOSL1 KLHL20 PTTG1 KMT5A MRTFA SPECC1 THRA RPL6 BIN1 MFF PDCD6 ZNF212 RBL1 NAIP SUPT16H PCMT1 MAT2A PSMC5 DDX3X SUMO2 MUS81 DELE1 SEMA7A RHOA STXBP3 AIP ADM TFPI2 GPLD1 RCAN1 EDIL3 XIAP U2AF2 NME1 TOP1 AKAP8L TNRC6A DNAJA1 PSMC3IP TUBGCP6 DOT1L CD14 ARHGDIA FXR1 ATP5MK HDAC6 SRRT WDR35 PPP2R5C AKT2 TCF12 RAB5A RPS6KL1 WRAP53 COX7A2L PSMA5 ERCC3 SMC4 SREBF1 HAS3 ASB2 RPS14 PJA1 PUM1 UBE2L3 LAMTOR5 TMEM132A FBXO31 EIF4G1 ZC3HAV1 INPP4A DDIAS PPM1B FLNA TNC IP6K2 BACH1 LAMB3 PRMT5 MXD3 EMD XAB2 PDK1 SEMA4D ATIC TRAPPC3 RPL34 FBXO9 CUL7 AXL SFPQ ZMAT3 MOB1A RPL13 SNRPG TRADD DNM2 RPL7A RPL24 STAT3 HOMER3 PTEN LRP6 SUN1 SMYD2 ING1 TNFRSF12A MED29 SMIM26 SLC41A1 DSP PBRM1 MDC1 ATXN1 DEDD2 CAPN10 GAS6 TMCO1 BCL2L11 NPM1 PAF1 PLSCR3 PFKM SARM1 SCRIB HNRNPH1 RAD54L RALB TAF10 KNTC1 TP53BP1 CCDC47 PRKCE NABP1 SIN3B TIAL1 LAMTOR3 SORT1 VEGFA APOE FUT8 CDK2 EFNA5 CAPN2 EPOR FUZ ELOVL5 RANBP9 NFE2L1 GATAD1 MAP4 PTK2 TCP1 EIF2AK2 USP7 NEK8 PGF SKA3 CERT1 DHX38 FAH EMP3 DCAF7 PPP1CA LAMA5 CFB PAICS RPS21 SNRPC SLC39A10 COPS3 YWHAH HIF1A GLIS3 SAR1A DDX11 GADD45A HSD17B7 NRIP1 MEAK7 TFDP1 MAP3K7 TRAF1 CCDC88A WNK1 SATB2 MFN2 ABL2 PML SWAP70 YWHAQ MUC1 ELOVL1 PLAAT3 TEX10 SMARCD1 TUBB3 DIDO1 PRELID3B CD44 ADRM1 RPS15 EZR MGAT1 NDUFV2 AGRN CHEK1 TERT PRKACB POLL NLRP1 PTPMT1 NDST1 CUL9 YBX1 TRAF3 ST3GAL1 HDAC1 ACLY ARRB1 FAU STK24 MASTL ERBB2 UBE2C SF3B3 ADARB1 CENPI PPP2R2A MRPL30 BMP4 SIPA1L1 TBPL1 ESCO1 DDX42 TRAF7 AKT1 NPC1 CCND1 HIPK3 USP36 STAT6 SH3PXD2A LUC7L3 SEC13 FCHSD1 GLS FMR1 RGS3 MBP PSME3 SYNCRIP HIPK2 BRMS1 GABBR1 MYC KRT8 GABPB1 KCNQ3 OGT HDAC9 OXSM RUBCN RPL17-C18orf32 GNA11 DAB2 RAPGEF2 NUMA1 ATG3 STK25 AREG DPH2 FRMD6 DIS3 SMPD2 BANP EMSY ISG20L2 MACROH2A1 SMARCA4 CDC37 ATF4 PLCE1 DPH5 DDX5 CHCHD6 ING4 FOS ADPGK MSH5 CASP8 BTF3 SHC1 CAMK2G DLC1 AHNAK PFDN5 MBOAT7 CABIN1 HYAL2 GFER DHX9 AK4 PAXX APOL1 REPIN1 GNL3 GBA2 SERINC3 MTO1 DLST BRAF DCTD GNAI2 TBC1D15 MAPK9 RAD23B ABCC3 PAFAH1B1 PCBP2 CDC25C TNIP1 NSMCE4A KHDRBS1 FBXL2 APMAP BAX TSC22D3 LIPA NT5C3A TUBB KHDC1 EIF5A PMM2 GCH1 SEPSECS PGD PRDX5 FTH1 TNFRSF14 BAG1 ITGA6 YWHAZ DTL CITED1 TPT1 RNMT PSMB8 USP39 PSMD6 FNDC3A ZFAND6 TDG GLCCI1 TAX1BP1 RAP1GDS1 RBM39 RECQL BRD9 VHL EPHB2 EPG5 BFAR FOSB NABP2 LARP1B USP49 ITGA7 ALG3 CUL1 MED15 EEF2 PTPN6 ANKZF1 RBM25 NRP2 MTHFR EHMT1 OAS2 NUSAP1 CNOT2 PLAUR MZF1 NUP62 HIC1 APEX1 SKP1 INSIG1 CHKA MYH11 RPS6KB1 CAV1 SAE1 SLC20A1 MAP3K15 SOS1 EIF4A1 RACGAP1 MTMR11 PPP1R12C NFE2L2 ANXA11 SGMS1 CHTF18 SCARB2 ANGPTL4 CNBP SAA2 TEAD1 ITGB1BP1 CCT2 GUK1 INPPL1 CTNND1 PTMA TUSC2 ADAMTSL4 PQBP1 SPRY2 WASF1 PSMD7 DVL1 HDAC4 GPAT2 THBS1 ABCB6 CFH ANXA2 MAPK8IP3 NAMPT TRIM2 VASP PHB1 MTA2 E2F6 MTA1 RNPS1 RUMY1 TYMS KDM2B CDKN1A HTRA2 CTBP2 CDH11 DEDD LRRC8A COPS5 LTBR CSNK2A2 BUB3 EMG1 UACA TXNL4B ERRFI1 SNCG DDIT4 SUGT1 AK1 ATP5PD SYMPK PNPLA2 RBBP6 THRB NOTCH2 SLC39A7 GMNN NDC80 RAD21 LSM8 RPLP0 PFDN6 DHPS RRM2 DIABLO NUP93 NUP214 ERBB3 NACC2 EXOC5 DNM1L EZH2 PTRH2 GLRX2 DNAJB2 BUB1 GINS1 ZFAND5 CDK10 CALCR ERP29 PDE4A AIFM2 STAT1 CTTN PHB2 SHQ1 CDKN2C PPP4C TBC1D16 PPP1R2 TOLLIP PDXK CDON PARD3 CCNL1 SNW1 PRKAA1 MRPL13 INTS1 NUP58 AAMDC EMC4 ADCY6 ELF4 ABCB8 CBX5 BUD31 DNAJB12 SEPTIN2 SKIL EPB41L2 RECQL4 FEN1 SLIT2 SLC39A9 TNS2 ARTN ANXA4 TOMM40 PDE8A DEK FAM120A SH2B3 ENG NOLC1 CHST11 HSP90AA1 DNAJB6 SLC11A2 CDCP1 ARIH2 HLA-A PKM AHCTF1 UBQLN1 PRMT2 AZI2 PRPF3 UCHL5 LAMP2 ATAD2 SLC19A1 LCMT1 SLC29A1 MFGE8 PTPRM CREB5 DUSP1 MIF4GD HJURP RPS24 SEC23B CXCL2 AREL1 PNPLA8 CDCA5 PLCG1 VSIR GAPDH MCPH1 YME1L1 OAZ1 KIF1B RFC1 MCOLN3 MADD BCL2L1 ALYREF BCLAF1 SF3A3 IGF2BP2 KAZN MCTS1 MAGI3 NDEL1 HSP90B1 PACS2 ATP2B4 KAT5 TNPO2 TFAM HNRNPA1 ZC3H13 CSNK1A1 SLC7A1 ATG12 FEM1B JAG2 RXRA MSI2 MBD1 XRCC6 MYBL1 ANTXR1 C8orf76 GADD45B ODC1 SRSF3 SEMA3B FOXO3 FHL2 SMAD2 MX1 MAN2C1 PTPRK NLK EEF1A1 STAG1 PDCD5 ROR1 CDK5RAP3 CERS1 HIP1R HSPA9 PSMD1 APC2 PDGFC RBM4B AIFM1 NUP54 ID3 SUFU HIF1AN STX3 PON2 VPS41 CDK4 SAV1 TMED10 PCBP4 RPL38 SON SNRPF EI24 FTO QKI IFRD1 MARCHF6 MAP2K7 BSG KDM2A CDK13 RASA4 MAP3K8 HSPH1 PYCARD CIBAR1 ATP6V1C1 TNFRSF1A AURKB YWHAB FST UBTF WEE1 XRCC5 GNAQ EIF3C HNRNPC TRIP6 ATP6V1G2 BHLHE40 RASAL2 AGO3 IK MTCH1 NDRG1 GART RAN DNASE1 ITSN1 PABPC1 ATAD3A CNP CLOCK EIF3M LTK E2F4 IGF2BP3 ING5 EGLN2 POLD1 KDM6B FDFT1 PLXNA3 NT5E ZNF304 OTUB2 SMURF2 MUC5B TRAPPC1 SURF1 CEMIP LSM6 GPS2 YY1AP1 MAP3K12 SUB1 REV3L SMARCC1 NAA35 MET EIF3G SPDYA SLC37A4 BEX3 PCID2 CBX3 COA8 ELOC NFS1 PLIN2 FAT1 GAK HNRNPUL1 ATG7 PPP6C UVSSA GRIK2 AKAP13 GSN TGFB1I1 ASNS CTDSPL CENPN PPP1CC AURKAIP1 RAB7A SRA1 ZMYM3 CELSR1 MYO18A PARK7 STUB1 GPER1 CHTOP PPM1A PDIA3 THOC5 TFDP2 TGFBI STK40 CDKN1C ABCG1 RPS3A SMARCD3 PPP2R3A PSMC4 KPNA1 RUNX1 EVI5 IL17RD SETDB1 PLOD2 ASCC3 PTP4A2 OSMR MC1R CCNK SETX SNX1 PUF60 SYF2 CLK3 EMP2 PSMC6 ZBTB17 AKR1A1 AOPEP HMGA2 BIRC2 METTL3 TSC22D2 CSNK1E NAGLU RPL5 SNRPD2 PPP1R13L HLA-DMA TYK2 SET ST6GAL1 HMGA1 ACP1 SNRPB HMGCR CASK PRPF8 CRMP1 HNRNPK LSS CAMK2D INIP EGFR MRPL20 RAD1 SERP1 SNRPA1 FGFR1 CD59 PAFAH1B2 MTDH DUT FNIP1 CDK11A CGAS GRB10 PALLD SLC25A10 SH3GLB1 UBE2Z NME3 SRPK1 TSC22D1 CLCN2 ADAM8 EMC1 FDPS NECTIN2 GALE FASN SRCAP SEMA3E SYVN1 NOC2L GNPTG STK4 ABCC6 PICALM ITGB3 CDC25B GTPBP4 CLK2 COQ7 UQCRB STRAP DAXX PLAC8 PSMD11 SACM1L EIF3F CD274 LZTS2 RNF6 EIF3I PDK2 EIF6 CPEB4 PFKFB3 CD47 VIM CELF1 DCUN1D5 CCAR2 AKAP8 ATXN7 CSF1 ERCC1 POLR1A PYGL SIRT1 USP13 PTGES3 SRPK2 MAD1L1 BDNF TM9SF3 RPS11 M6PR CCT4 WTAP PIN1 EPHX1 SRI TAFAZZIN NME2 OPA1 BNIP2 BCAR1 ATG4A CLDN7 THOC1 SMPD4 IRF1 KDM6A CKAP2L PAK1 SRSF1 EIF2AK1 AKAP12 TRMT6 AKR1B1 NSMF BRIP1 PNPLA6 PDCD2 BANF1 EEF1E1 PMAIP1 EIF2S1 MCRS1 ENPP1 PXN AXIN1 FBXO32 HMCES HELLS HYOU1 PRKCZ SUPT6H MCL1 SIRT3 ARID1B FCHSD2 ERN1 COPB2 GNB1 BRAP PRCC TCOF1 TJP2 BCL2L12 YY1 DMPK MAF1 MAZ RPL10 TXNDC5 APH1A GALNT10 CASP10 SMARCA2 NFAT5 XPO1 DUSP10 HSF1 GNAS BRD1 KIFC2 NCOA4 DAP3 HUWE1 UBE2I PI4KB DPH1 MTG2 SGMS2 PAK4 LAMB2 HMGB2 SMARCE1 RPL31 AMBRA1 MPRIP CCNB1 ABCC10 TRIM28 DCLK1 STX4 SBNO1 SCYL1 FKBP5 ATF2 HDAC8 SLC8B1 TSG101 ATP6V0A1 ELAVL1 RIC8B SETMAR LPIN1 STX18 SRSF2 ERCC8 ANKLE2 SMAD1 MICAL1 RACK1 CDK19 WWC3 SLC46A1 CFL1 STAMBP LDLR PSMD2 RSL1D1 RPS15A MAP3K11 NR4A1 TDP2 MAPK12 NFKBIZ RELT AFAP1 SSH1 YTHDF2 RAB35 EIF3B PIDD1 NEU1 PHF1 RRAS2 TNK2 LOXL2 DGAT1 SCARB1 TARDBP DHCR7 EEF1D ZNF124 RARA PHF5A MAPKAP1 PHLPP2 SDHA MMP14 FBXL5 BRD4 TRAIP NONO NLE1 CORO1C ETS2 RABGEF1 CD9 RPTOR CBX2 MINK1 TUBA1A YPEL3 IGF2R PSMA3 MRPS30 GBA1 LGALS3 EIF4E PSME4 JUP HMGN1 DHX58 SPEN MRPS7 UBE2B MICAL2 KLF6 NFIX MTMR1 ADH5 DIP2A CLPB RPL7 GNAL FOXK2 CARS1 TUBA1B MCM7 GPI CDK5R1 PKP2 DOCK1 PRDM2 PFKFB2 NFYA UBE2V2 NFKB2 FNTA TAOK2 HEXB GON4L VAV1 RPL35A SGK1 NUP205 OGA IER3 STX6 NOP53 KIDINS220 PPARG ANP32E CARD8 TAF6 PLSCR1 TSC1 RNF126 NEDD4 DDX39B EIF3E GIGYF1 NFE2L3 BAG4 PIAS2 S100A10 RNF141 HSPB1 RPS18 DLG4 KIF18B MDM4 AEN SELPLG UBR4 FIS1 COMT TRAPPC4 CENPL INHBA SVIL MAPK7 NR3C1 DDAH2 PTPRG NXF1 RBM3 JMJD6 BCL3 PARP2 SAT1 PPP1R10 CPEB2 SLC41A2 APH1B CTNNA1 MCFD2 TMEM123 LDHA TPP2 TFB1M FLNB DDX17 DAB2IP SMOX C1orf159 LMNA TMEM69
Column: 41419_2023_6342_MOESM10_ESM.xlsx-Supplementary_Table_6-Unnamed_1
Caption: analyses focused on the categories of cancer driver genes, oncogenes, and tumor suppressors using 37**6**  Supplementary Table 6

Paper: PMC10719380 (part 3 of 4)
